Paper: PMC10979963
Source: Rummagene, which extracts columns of genes from supplementary tables. Genes are given as human symbols even where the study used another organism, and not in the table's order.

Column: NIHPP2024.03.11.584523v1-supplement-1.pdf-0-ID
Genes (5): HDAC3, HDAC4, HDAC5, HDAC6, HDAC2
